Gene lists read by software from the paper's tables and supplementary files (Rummagene). Names were converted to human gene symbols, whatever the organism studied; row order is not kept.

Genes (5): FGF8 GH1 TCL1B PAK6 INHBC
Column: btab751.nxml--IPJGL500
Caption: We kept the top 10 genes ranked by degree in method10, method50, method100, method500 (**Table 2**)  Comparison of the top 10 genes in 500-edges differential networks for colorectal cancerGenePPP3R2TCL1BINHBCDKK1WNT7ATUBA3CFGF20FGF22GH1PAK6

Genes (7): PAK6 FGF20 WNT7A GH1 DKK1 TCL1B INHBC
Column: btab751.nxml--Unnamed_4

Paper: PMC8756181
